Gene lists read by software from the paper's tables and supplementary files (Rummagene). Names were converted to human gene symbols, whatever the organism studied; row order is not kept.

Genes (34): ATAD2, BANF1, BIRC5, CCND2, CDCA8, CDK1, CKS2, CLU, DEK, DUT, EEF1A1, EZH2, GJA1, GLUL, HMGB2, HTRA1, JAG1, KIF15, MARCKS, PBK, PRC1, PTMA, RPL32, RPS11, RPS26, RRM2, SET, SMC2, SMC4, SOX11, TMSB4X, TOP2A, TPX2, TUBB
Column: tjb-47-06-383_Supplementary_File_4.xlsx-Sheet1-Supplementary_File_4_Important_Gene_List

Paper: PMC11045207
